Paper: PMC12001736
Gene lists read by software from the paper's tables and supplementary files (Rummagene). Names were converted to human gene symbols, whatever the organism studied; row order is not kept.

Column: 40035_2025_Article_477.nxml-Table_3-Gene_types
Genes (28): DCTN1 C9orf72 GPNMB SPAST ATXN2 KIF5A PFN1 MATR3 PRPH STING1 IGF1R SQSTM1 CHIT1 NFASC CCL18 TNF CHMP2B OPTN SFPQ TARDBP NEK1 IL10 CHRNA1 DPYSL3 TNFRSF21 VCP LYZ ALS2
